Paper: PMC6955168
Gene lists read by software from the paper's tables and supplementary files (Rummagene). Names were converted to human gene symbols, whatever the organism studied; row order is not kept.

Column: cjcr-31-6-918.nxml--Genes
Caption: **Supplementary Table S3**  Frequency of mutation and LOH of commonly altered genes in PanNENs and NP-NENsMutation frequencyMEN1DAXXATRXPTENTP53DEPDC5MUTYHCHEK2BRAC2SETD2MLL3TSC1TSC2RB1BRAFVHL
Genes (15): ATRX BRAF CHEK2 DAXX DEPDC5 KMT2C MEN1 MUTYH PTEN RB1 SETD2 TP53 TSC1 TSC2 VHL
